Source: Rummagene, which extracts columns of genes from supplementary tables. Genes are given as human symbols even where the study used another organism, and not in the table's order.

Genes (7): APC, AXIN2, CCND1, CTNNB1, FOSL1, SFRP1, SFRP2
Column: ajcn135657.nxml--Unnamed_0
Caption: pathway-related genes was quantified pre- and postintervention in rectal mucosal biopsies by using qRT-PCR (**Table 3**)  Effects of supplementation with RS and PD on Wnt pathway–related gene expression in the human rectal mucosa1GeneAPCAXIN2CCND1CTNNB1FOSL1GSK3βc-JUNc-MYCSFRP1SFRP2Wnt5AWnt11

Paper: PMC5267298
